Paper: PMC8703272
Source: Rummagene, which extracts columns of genes from supplementary tables. Genes are given as human symbols even where the study used another organism, and not in the table's order.

Column: materials-14-07675.nxml--Test
Caption: aborted prior to failure. A detailed summary of the results can be found in **Table 3**  Summary of all conducted tests of the series LS4F1F2F3F4F5F6F7F8F9F10F11F12
Genes (10): ATP5PF, F10, F11, F12, F2, F3, F5, F7, F8, F9
